Gene lists read by software from the paper's tables and supplementary files (Rummagene). Names were converted to human gene symbols, whatever the organism studied; row order is not kept.

Genes (10): ADH1B, ADH1C, ALDH2, COMT, CYP2E1, DRD2, GABRA2, OPRM1, SLC6A3, SLC6A4
Column: v1.xml-Table_2-CandidateGenes

Genes (54): ADH1A, ADH1B, ADH1C, ADH4, ADH5, ADH7, ADRA2A, ALDH1A1, ALDH2, ANKK1, APOE, BDNF, CCK, CCKAR, CCKBR, CHRM2, CHRNA5, CNR1, COMT, CRHR1, CYP2E1, DBH, DRD1, DRD2, DRD3, DRD4, GABRA1, GABRA2, GABRA6, GABRB1, GABRB2, GABRB3, GABRG2, GAD1, GAD2, GRIN1, GRIN2B, GSTM1, HFE, HTR1A, HTR1B, HTR2A, MTHFR, NPY, OPRD1, OPRK1, OPRM1, POMC, SLC6A2, SLC6A3, SLC6A4, TNF, TPH1, TPH2
Column: v1.xml-Table_3-CandidateGenes

Paper: PMC3521088
